Paper: PMC6007477
Gene lists read by software from the paper's tables and supplementary files (Rummagene). Names were converted to human gene symbols, whatever the organism studied; row order is not kept.

Column: oncotarget-09-27171.nxml--Ligand
Caption: that express these ligands. In total, we selected 39 NK-regulatory ligands for NK receptors [64–**1**]  Activating and Inhibitory ligands for NK receptorsNK-activating ligandsAICLB7-1, CD80B7-2, CD86B7-H6BAT3CD27CD48CD58CD70CD72Fcγ fragment of IgGHeparan sulfateKMT2E, NKp44LMICAMICBNECL2SLAMF6, NTB-ASLAMF7, CS1TNFSF9, 4-1BBL, CD137LULBP1ULBP2ULBP3ULBP4ULBP5ULBP6VIMViral HA, HNNK-activating and inhibitory ligandsHLA-CHLA-ENECL5, PVRNECTIN2, CD112, PVRL2NK-inhibitory ligandsCEACAM1CLEC2D, LLT1COL3A1hCMV PP65HLA-AHLA-BPDL1PDL2
Genes (26): HLA-B, PDCD1LG2, CLEC2B, MICA, NCR3LG1, CD70, RAET1E, CD27, CD58, ULBP3, CD48, ULBP2, CADM1, ULBP1, BAG6, RAET1G, HLA-E, CD274, CEACAM1, COL3A1, CD72, MICB, RAET1L, HLA-C, VIM, HLA-A

Column: oncotarget-09-27171.nxml--Unnamed_0
Genes (29): MICA, RAET1E, HLA-B, VIM, ULBP2, NECTIN2, TNFSF9, HLA-A, CLEC2D, PDCD1LG2, COL3A1, CD27, CD80, CD72, ULBP1, CADM1, MICB, CD58, PVR, HLA-E, CD274, KMT2E, ULBP3, CD48, SLAMF7, CD70, BAG6, SLAMF6, CD86
